Gene lists read by software from the paper's tables and supplementary files (Rummagene). Names were converted to human gene symbols, whatever the organism studied; row order is not kept.

Genes (505): AAAS AAMP AAR2 ABCD3 ACOT7 ACSL3 ACSL4 ACTB ACTR1A ACTR1B ACTR5 ADAR AFF4 AFG3L2 AGK AGPS AHCTF1 AIMP2 AIP ALDH3A2 ALKBH5 ANK2 ANXA7 AP3S1 APC2 APRT ARF3 ARF4 ARHGAP11A ARID1A ARID3B ARL1 ARL3 ARMCX3 ARPC5 ASF1B ATAD1 ATAD2B ATAD3A ATAD3B ATF7IP ATM ATP1A1 ATP5MF ATP6V1H ATR ATRIP AURKB BABAM2 BAG2 BLVRA BOP1 BPNT1 BRIP1 BRIX1 BTAF1 BYSL CAND2 CAPZA1 CAPZA2 CAPZB CBS CCDC47 CD2BP2 CDC123 CDC7 CDCA2 CDKN2AIP CEBPB CHERP CIAO1 CIP2A CIT CKAP2 CKAP4 CLIC1 CLPX CLUH COASY COPG1 COPS2 COPS4 COPS5 COPS8 CPNE1 CPOX CPSF1 CPSF3 CREB1 CRNKL1 CSK CSNK2B CTBP1 CTBP2 CTNND1 CTPS1 CTSD CYC1 CYRIB DARS1 DBN1 DBR1 DCAF7 DCTN1 DCXR DDOST DDX18 DDX19A DDX19B DDX20 DDX23 DDX31 DDX39A DDX39B DDX3X DDX47 DDX50 DFFA DHX38 DNA2 DNAJB6 DNAJC11 DOCK7 DPH1 DPYSL2 DSCC1 DUSP9 DUT DYNC1LI1 DYNC1LI2 ECHDC1 EDC3 EDC4 EEF1A2 EEFSEC EIF2S3 EIF4E EIF5A EMG1 EPB41L2 ERCC2 ERCC6L ERLIN1 ERLIN2 ESYT1 EXOSC7 FAR1 FAU FBL FBXL12 FKBP5 FLAD1 FMR1 FSIP2 FTO FXR1 GALK1 GAPVD1 GAR1 GFPT1 GINS1 GLUD1 GMNN GNAI3 GNAS GNB1 GNB2 GNE GOLGA2 GPD2 GPKOW GPS1 GPX4 GRB2 GSPT1 GTF2B GTF3C2 GTF3C5 GTPBP1 H2AX H2AZ1 H2BC26 HACD3 HASPIN HDAC2 HEATR1 HK2 HNRNPA1 HNRNPC HNRNPLL HNRNPUL2 HOXD13 HPF1 HSD17B12 HSPA1A HSPA5 HSPB1 IDH1 IDI1 IGF2BP3 ILKAP IMP3 INTS11 INTS4 INTS5 INTS7 IPO9 IQGAP1 IRF2BP1 KDM3B KDM5A KEAP1 KIF20A KIF23 KIFC1 KMT2A KPLCE LANCL1 LARP4 LRRC14 LRRC40 LRRC41 LYPLA2 MAD2L1 MAP1B MAP2K3 MAPK1 MAPK14 MAPK3 MAT2A MAT2B MAVS MCMBP MED1 MED14 MED17 MED20 MEN1 MGA MGST3 MORC2 MOV10 MPP1 MRGBP MT-CO2 MTR MYLK MYO5C MYO6 NAA10 NAA15 NACC1 NAP1L4 NAPA NBN NCAPH NCKAP1 NDUFA10 NDUFA13 NDUFA9 NDUFS8 NELFE NHLRC2 NMD3 NME2 NOM1 NOP2 NOSIP NPEPPS NR2F2 NRDC NSDHL NSF NSMCE2 NTMT1 NTPCR NUB1 NUBP2 NUP107 NUP153 NUP155 NUP160 NUP205 NUP210 NUP214 NUP98 NVL NXN OGT ORC4 OSGEP OXSR1 PAAF1 PABPC1 PAFAH1B1 PAFAH1B3 PARG PARK7 PAXBP1 PAXIP1 PBX1 PDCD6 PDIA3 PDIA6 PDXP PFAS PFKL PFKP PGP PKM PKP1 PLEC PLK1 POLE2 POLR1A POLR1B POLR1C POLR2B POLR2C POLR3D PPAN PPID PPP1CA PPP1R8 PPP2CB PPP2R5C PPP4R3A PPP6C PRC1 PRKAG1 PRKCD PRMT5 PRPF4 PRPF6 PRPS1 PRPS1L1 PRPSAP2 PRR12 PSMA2 PSMA3 PSMA5 PSMA7 PSMB2 PSMB6 PSMC2 PSMD2 PSMD4 PSMD8 PTPN1 PUM1 PYCR3 QKI RAB10 RAB1A RAB1B RAB5C RAB6A RAC1 RAC2 RAD51C RAE1 RANBP2 RAP1B RBL1 RBM12B RBM15 RBM17 RBM19 RBM25 RBM28 RBM4 RCOR2 RHOA RMI2 RNGTT RNPEP RO60 RPL10 RPL26 RPLP0 RPN2 RPP30 RPP38 RPS11 RPS24 RPS26 RPS27 RPS28 RPS29 RPS6KA4 RRBP1 RRP15 RRS1 RSF1 RSU1 RTCA SACM1L SAFB SAMHD1 SBDS SEC13 SEC61A1 SEPHS1 SIRT1 SKIC8 SLC1A5 SLC25A11 SLC25A13 SMARCA4 SMARCB1 SMARCE1 SNRNP40 SNRPB SNRPE SNRPF SNX2 SPAG9 SPART SPEN SPTBN1 SRM SRPRA SRPRB SRR SRSF10 STAT3 STAU1 STT3A STUB1 STXBP2 SUGP2 SUPT6H TAF2 TASOR TASOR2 TBC1D15 TBCD TBP TCEAL4 TDP2 TECR TES TFAP2D TFRC THOC1 THOC3 TIAL1 TIGAR TIPRL TLK2 TLN2 TNPO1 TOE1 TOMM40 TOP3A TRMT1L TRPS1 TRRAP TRUB1 TSLIG3B TTC4 TTN TUBB2A TUBG1 TWF2 TXNL1 U2SURP UBC UBE2N UBE2S UBE3C UBR4 UBR7 UBXN7 UCK2 UGDH UQCRQ URB1 USP14 USP15 USP34 USP48 USP9X UTP18 VAPB VPS26A VPS4A WBP11 WDR11 WDR75 WDR77 XRCC3 YTHDF2 YWHAH ZBTB33 ZC3HAV1L ZC3HC1 ZEB2 ZFP64 ZMYM4 ZNF281 ZNF512B ZNF592 ZNF598 ZNF689
Column: NIHMS1517596-supplement-7.xlsx-SFB_common-509_common_elements_in_SFB_and_Mol_cell
Caption: showed significant overlap with iPOND data from two different groups (Figures S2G and S2H; **Table S6**)

Genes (460): AASDHPPT ABCE1 ABCF2 ACACA ACAT1 ACAT2 ACLY ACP1 ACTR2 ADRM1 ADSL AHSA1 AIFM1 AIMP1 ALDH18A1 ALDH1B1 ALDH2 ALDH7A1 ALYREF ARCN1 ARPC3 ASNS ATP2A2 ATP5F1A ATP5F1B ATP5F1C ATP5PB ATP5PO ATP6V1A ATXN10 ATXN2L BANF1 BCCIP BCLAF1 BLMH BOLA2 BUB3 C1QBP CACYBP CAD CAND1 CANX CASP14 CBX3 CBX5 CCT2 CCT3 CCT4 CCT5 CCT6A CCT7 CCT8 CDC37 CDK1 CDSN CENPV CFL1 CHCHD3 CHMP4B CHORDC1 CHTOP CKAP5 CKB CLTC CMAS COPA COPB1 COPB2 COPS3 COX4I1 COX5A CPNE3 CSDE1 CSE1L CTNNA1 DCTN2 DDX1 DDX17 DDX21 DDX5 DDX6 DEK DIS3 DKC1 DLAT DLD DLST DNAJA1 DNAJA2 DNAJB1 DNAJC7 DNM2 DPYSL5 DRG1 DYNC1H1 EEF1B2 EEF1D EEF1G EEF2 EFTUD2 EHMT1 EIF2S1 EIF3E EIF3F EIF3G EIF3H EIF4A1 EIF4A3 EIF4G2 EIF5B EIF6 ELAC2 ELAVL1 EMD ENAH EPRS1 ERH ETF1 ETFA EZR FABP5 FAF2 FANCI FARSA FARSB FASN FASTKD2 FASTKD4 FLNA GART GCN1 GFM1 GINS3 GINS4 GLO1 GLRX3 GMPS GOT2 GRHPR GRSF1 GSTP1 GTPBP4 H1-0 H1-2 H1-3 H1-4 H3C1 H4C1 HADHA HADHB HAT1 HEATR3 HELLS HMGN2 HNRNPA0 HNRNPA2B1 HNRNPA3 HNRNPAB HNRNPD HNRNPF HNRNPH1 HNRNPH2 HNRNPH3 HNRNPK HNRNPL HNRNPM HNRNPR HNRNPU HP1BP3 HPRT1 HSD17B10 HSD17B4 HSP90AA1 HSP90AB1 HSPA4 HSPA8 HSPA9 HSPD1 HSPH1 IDH3A IGF2BP1 ILF2 ILF3 IMMT IMPDH2 INCENP IPO4 IPO5 IRS4 KAT7 KHDRBS1 KHSRP KIF11 KIF4A KIF5B KPNA2 KPNB1 KPRP KTN1 LAP3 LARS1 LBR LDHB LIG1 LMNB1 LMNB2 LONP1 LRPPRC LRRC47 LRRC59 LYPLAL1 MACROH2A1 MAGED2 MATR3 MCM2 MCM3 MCM5 MCM6 MCTS1 MDC1 MKI67 MRI1 MTCH2 MTHFD1 MTHFD1L MYH10 MYH9 MYL6 NACA NAMPT NAP1L1 NARS1 NDUFS2 NDUFS3 NME1 NOC2L NOLC1 NONO NOP56 NOP58 NPM1 NPM3 NSUN2 NUCLEOLIN NUDC NUDT21 NUMA1 NUP93 OAT OLA1 PAICS PC PCBP1 PCBP2 PCCA PCCB PCMT1 PDCD6IP PDHA1 PDHB PDHX PES1 PFDN2 PFN1 PGAM5 PGRMC1 PHB1 PHB2 PHGDH PLS3 PMPCB PNN POLE3 PPA1 PPM1G PPP2R1A PRDX1 PRDX2 PRDX5 PRIM1 PRIM2 PRPF19 PRPF8 PSIP1 PSMA4 PSMC1 PSMC3 PSMC4 PSMC5 PSMC6 PSMD1 PSMD10 PSMD11 PSMD12 PSMD3 PSMD6 PSME3 PSMG1 PTBP1 PUF60 PYCR1 PYCR2 RACK1 RAD50 RAN RANBP1 RANGAP1 RARS1 RBBP4 RBBP7 RBM14 RBM39 RBMX RNASEH2A RNASEH2B RNASEH2C RNH1 RPL10A RPL11 RPL12 RPL13 RPL18 RPL22 RPL23 RPL23A RPL27 RPL27A RPL29 RPL3 RPL31 RPL34 RPL35 RPL38 RPL5 RPL6 RPL7 RPL7A RPL8 RPN1 RPS10 RPS12 RPS13 RPS14 RPS15A RPS16 RPS18 RPS19 RPS2 RPS20 RPS23 RPS25 RPS3 RPS3A RPS4X RPS5 RPS6 RPS7 RPS8 RPS9 RRM1 RSL1D1 RTRAF RUVBL1 S100A9 SAE1 SAMM50 SAP18 SARNP SDHA SDHB SEC22B SEC23A SERBP1 SF3A1 SF3A3 SF3B2 SF3B3 SFPQ SHMT2 SKP1 SLC25A1 SLC25A3 SLC25A5 SLIRP SMARCA5 SMARCD1 SMC1A SMC2 SMC3 SMC4 SND1 SNRNP200 SNRNP70 SNRPB2 SNRPD3 SRBD1 SRP9 SRRM2 SRSF1 SRSF3 SRSF5 SRSF7 SRSF9 SSBP1 STOML2 STRAP SUPT16H SYNCRIP SYNE1 TAF15 TAGLN2 TARDBP TBCB TCOF1 TCP1 TIMM44 TIMM50 TKT TLK1 TMPO TOMM70 TOP2A TOP2B TOR1AIP1 TRAP1 TRIM28 TUBB TUBB4B TUBB6 TUFM TXN UBA1 UBE2M UBL5 UBTF UBXN1 UNC45A UPF1 UQCRC2 USP7 VCL VDAC1 VDAC2 VDAC3 VIM VPS35 WDHD1 WDR36 WDR43 XPO1 XPOT XRN2 YARS1 YARS2 YWHAB YWHAE YWHAG YWHAQ YWHAZ ZC3HAV1
Column: NIHMS1517596-supplement-7.xlsx-SFB_common-464_common_elements_in_SFB_Mol_cell_and_cell_reports
Caption: showed significant overlap with iPOND data from two different groups (Figures S2G and S2H; **Table S6**)

Genes (81): AARS2 ABCA12 ACAA2 ACAD9 ACADM ACOT9 ACTBL2 ALDH1L2 ALDH9A1 ANXA1 ARG1 ASAP1 ATP5PD AZGP1 BCKDHA BCKDK CALML5 CHRAC1 COPE CSTA DCD DMD DNAJA3 DSC1 DSG1 DSP EARS2 ECI2 ERAL1 ETFB GATD3 GCLM GFM2 GSTK1 HDHD5 HEATR6 HINT1 HSDL2 IARS2 IDH2 IDH3B JUP KIF14 LGALS7 LYZ MCCC2 MMUT MRPL44 MTHFD2 NDUFAF3 NDUFB9 NDUFV1 NFS1 NIPSNAP1 NIPSNAP2 NT5DC2 PDK3 PIP POF1B POLR2H PPA2 PSMD9 RAB21 RARS2 RPLP1 RTTN S100A7 S100A8 SBSN SERPINB12 SLC25A6 SUCLA2 SUCLG1 SUCLG2 TACO1 TARS2 TGM1 TGM3 TST TUBB3 VTA1
Column: NIHMS1517596-supplement-7.xlsx-SFB_common-81_common_elements_in_SFB_and_cell_reports
Caption: showed significant overlap with iPOND data from two different groups (Figures S2G and S2H; **Table S6**)

Genes (2386): A2M AAAS AAMP AAR2 AARS2 AASDHPPT AASS ABCA10 ABCA12 ABCA5 ABCB10 ABCB5 ABCC11 ABCC2 ABCC5 ABCD2 ABCD3 ABCE1 ABCF2 ABHD12 ABHD13 ABRAXAS2 ACAA1 ACAA2 ACACA ACAD8 ACAD9 ACADM ACADSB ACAT1 ACAT2 ACLY ACOT7 ACOT8 ACOT9 ACP1 ACSL1 ACSL3 ACSL4 ACSL6 ACSM2B ACSM4 ACSS1 ACTB ACTBL2 ACTC1 ACTL7B ACTL9 ACTN3 ACTR1A ACTR1B ACTR2 ACTR5 ADAM19 ADAM32 ADCY1 ADCY10 ADGRB2 ADGRE3 ADGRF4 ADH1A ADM ADRM1 ADSL ADSS1 AFAP1L1 AFF4 AFG3L2 AGAP1 AGK AGPAT5 AGPS AHCTF1 AHCYL1 AHNAK2 AHRR AHSA1 AIFM1 AIMP1 AIMP2 AIP AK6 AKAP10 AKAP4 ALDH16A1 ALDH18A1 ALDH1A2 ALDH1B1 ALDH1L2 ALDH2 ALDH3A2 ALDH6A1 ALDH7A1 ALDH9A1 ALG1 ALG6 ALKBH4 ALKBH5 ALMS1 AMDHD1 AMH AMIGO2 AMOTL1 AMT ANGPTL4 ANK2 ANKFN1 ANKH ANKRD17 ANKRD18A ANKRD30B ANO4 ANTXRL ANXA2 AOC2 AP2S1 AP3S1 AP4E1 APBB1 APC2 APEX2 APMAP APOH APOL2 APOM APOOL APRT ARAF ARAP2 ARAP3 ARC ARCN1 ARF3 ARF4 ARF5 ARF6 ARHGAP11A ARHGAP29 ARHGAP30 ARHGDIB ARHGEF12 ARHGEF2 ARID1A ARID3B ARL1 ARL13B ARL6 ARL8A ARL8B ARMC1 ARMCX1 ARMCX3 ARNT ARNT2 ARPC3 ARPC5 ARRDC4 ASAP1 ASGR2 ASIC3 ASNS ASS1 ASXL1 ATAD1 ATAD3A ATAD3B ATAD3C ATF7IP ATF7IP2 ATG101 ATG3 ATG4B ATL3 ATM ATOSA ATP10D ATP13A2 ATP1A1 ATP1B3 ATP2A2 ATP2B1 ATP2B3 ATP5F1A ATP5F1B ATP5F1C ATP5MF ATP5MG ATP5MK ATP5PB ATP5PD ATP5PO ATP6V1A ATP6V1B2 ATP6V1H ATP8A1 ATP8B4 ATR ATRIP ATXN10 ATXN2L AUP1 AURKA AURKB AURKC AVL9 AXIN2 B4GALT3 BABAM1 BABAM2 BACH1 BAG2 BAG4 BAG5 BBS9 BCCIP BCKDHA BCKDK BFSP1 BICD1 BICDL2 BIK BIRC2 BIRC6 BLMH BLTP2 BLVRA BMAL2 BMF BMPR1A BOLA1 BOLA2 BOP1 BPIFA2 BRIP1 BSG BTAF1 BTBD8 BTN2A1 BTRC BUB3 C17orf75 C1QBP C3 C3orf62 C6orf120 C7 CACNA1G CACNA1S CACNA2D1 CACNA2D2 CACNG5 CACNG6 CACYBP CAD CADM1 CALML6 CALR3 CAMK2A CAMK2D CAMKV CAND1 CAND2 CANX CAPN1 CAPN14 CAPN15 CAPN5 CAPZA1 CAPZA2 CAPZB CASD1 CASP10 CAT CAV2 CBR3 CBR4 CBS CBX3 CCDC127 CCDC15 CCDC157 CCDC158 CCDC160 CCDC170 CCDC175 CCDC181 CCDC47 CCDC80 CCDC83 CCDC88C CCDC89 CCDC97 CCHCR1 CCL8 CCNA2 CCNB1 CCNB1IP1 CCND2 CCND3 CCNE1 CCNE2 CCR1 CCT2 CCT3 CCT4 CCT5 CCT6A CCT7 CCT8 CCZ1B CD2BP2 CD320 CD4 CD5L CDC123 CDC20 CDC37 CDC42 CDC42BPA CDC42BPB CDC42BPG CDC42EP1 CDC45 CDC6 CDCA2 CDH18 CDH23 CDH3 CDH5 CDIPT CDK1 CDK10 CDK2 CDK3 CDK4 CDK5 CDKN1A CDKN2A CDKN2AIP CEBPB CENPA CEP112 CEP135 CEP152 CEP162 CEP76 CEPT1 CES1 CFAP298 CFAP43 CFAP44 CFAP54 CFAP58 CFAP65 CFAP70 CFL1 CGAS CGNL1 CHAF1B CHCHD3 CHD6 CHEK1 CHERP CHORDC1 CHRAC1 CHRDL1 CHST13 CHTF18 CHTF8 CHUK CIAO1 CIAO2B CILP CIP2A CISD1 CIT CKAP4 CKAP5 CKM CLCF1 CLDN25 CLDND1 CLEC1B CLNS1A CLOCK CLPP CLPTM1 CLPX CLSPN CLU CLUH CMAS CMYA5 CNDP2 CNGA4 CNIH4 CNOT8 CNP CNPPD1 CNTN2 COA7 COG1 COL11A1 COL16A1 COL2A1 COL3A1 COL6A1 COL6A3 COL6A5 COMMD2 COMMD4 COMT COPA COPB1 COPB2 COPE COPG1 COPS2 COPS3 COPS4 COPS5 COPS8 COPZ1 COQ5 COQ8A CORO2B COX11 COX20 COX4I1 COX5A COXFA4 CPAMD8 CPNE1 CPNE3 CPOX CPSF1 CPSF3 CPSF4L CPT1A CPVL CR1 CRACD CRNKL1 CRNN CROT CRYZL1 CSDE1 CSE1L CSF3R CSK CSNK2B CSRP1 CSRP2 CTBP1 CTBP2 CTDP1 CTNNAL1 CTNND1 CTPS1 CTPS2 CTSB CTSD CTU1 CUBN CUL1 CUL4B CUL9 CUX2 CYB5R4 CYBC1 CYC1 CYFIP1 CYP11B1 CYP20A1 CYP21A2 CYP4F12 CYRIB DARS1 DBN1 DBR1 DCAF7 DCAKD DCD DCDC2C DCLK2 DCP1A DCP2 DCT DCTD DCTN1 DCTN2 DCTN6 DCTPP1 DCXR DDB1 DDOST DDR2 DDX1 DDX17 DDX18 DDX19A DDX19B DDX20 DDX23 DDX31 DDX39A DDX39B DDX5 DDX6 DDX60L DECR2 DENND3 DENND4A DENND4C DENND6A DERL2 DFFA DHCR24 DHCR7 DHDH DHH DHRS4 DHRS7B DHX15 DHX9 DICER1 DIP2B DIRAS2 DIS3 DISP1 DLD DLG2 DLGAP2 DLST DMAC2 DMBX1 DMD DNA2 DNAH1 DNAH10 DNAH17 DNAH2 DNAH8 DNAH9 DNAI3 DNAJA1 DNAJA2 DNAJA3 DNAJA4 DNAJB1 DNAJB13 DNAJC11 DNAJC13 DNAJC7 DNM1 DNM2 DNMT1 DNPH1 DOCK3 DOCK7 DOCK8 DPF1 DPH1 DPM1 DPYSL2 DPYSL4 DPYSL5 DRG1 DSC2 DSCC1 DSG1 DSG3 DSP DST DSTN DTL DUSP19 DUSP9 DUT DVL3 DYNC1H1 DYNC1LI1 DYNC1LI2 DYNLRB2 DYNLT1 EARS2 EBP ECHDC1 ECHDC2 ECI2 EDC3 EDC4 EDRF1 EEF1A1 EEF1A2 EEF1D EEF1G EEF2 EEF2K EEFSEC EFCAB12 EFHD2 EFTUD2 EGLN1 EHD1 EHD4 EHMT1 EIF1 EIF2AK1 EIF2B3 EIF2D EIF2S1 EIF2S3 EIF3E EIF3F EIF3G EIF3H EIF4A1 EIF4A3 EIF4E EIF4EBP3 EIF4G2 EIF5A EIF5A2 EIF6 ELAC2 ELAPOR2 ELL2 ELOB EMC10 EMC2 EMC4 EMC7 EMC8 EMD EML5 EML6 EMSY ENAH ENO1 ENO3 ENO4 EPB41L2 EPG5 EPHA4 EPHB4 EPM2AIP1 EPPK1 EPRS1 EPS8L3 EQTN ERAL1 ERC2 ERCC2 ERCC6L ERGIC1 ERLIN1 ERLIN2 ERN1 ERN2 ERP44 ESM1 ESYT1 ESYT2 ETFA ETFB ETFBKMT ETS1 EVA1B EVI5 EXD3 EXOSC7 EYS EZR F5 F7 FAF2 FAHD1 FAHD2A FAHD2B FAM193A FAM199X FAM91A1 FANCD2 FANCE FANCI FAR1 FARSA FARSB FASN FASTKD2 FASTKD4 FASTKD5 FAT1 FBL FBLN2 FBLN7 FBXL12 FBXL20 FBXO40 FBXO42 FBXW11 FBXW5 FCAMR FDFT1 FDPS FDXR FECH FEN1 FGD5 FGF11 FGF8 FGR FHAD1 FHL5 FILIP1 FKBP5 FKBP8 FLAD1 FLNA FLOT1 FMR1 FN3KRP FOXRED1 FPGS FPGT FRAS1 FRMD4B FRMD7 FRMPD2 FRMPD4 FSIP2 FTCD FTO FTSJ1 FUCA2 FXR1 FYCO1 FZD9 G2E3 G6PD GAA GABBR2 GABRA5 GALK1 GALNT1 GALNT14 GAPDH GAPVD1 GART GAS2L2 GATB GATD3 GATM GCAT GCDH GCLM GCN1 GDAP1 GET1 GFM1 GFM2 GFPT1 GGNBP2 GID8 GINS1 GIPR GLA GLB1 GLCCI1 GLDN GLG1 GLO1 GLRX3 GLUD1 GMCL2 GMDS GMNN GMPPA GMPPB GMPS GNA13 GNAI1 GNAI2 GNAI3 GNAQ GNAS GNB1 GNB1L GNB2 GNE GNPAT GOLGA2 GOLGA3 GOLGA4 GOLGB1 GOLIM4 GOLPH3 GOLPH3L GOT2 GPAM GPAT4 GPD1 GPD1L GPD2 GPKOW GPN1 GPR107 GPR161 GPR179 GPR82 GPRIN1 GPS1 GPX4 GPX7 GPX8 GRAMD1A GRB2 GRHPR GRIA3 GRIK1 GRIN2A GRM4 GRM8 GRSF1 GRXCR2 GSDMD GSK3B GSPT1 GSTK1 GSTP1 GTF2B GTF2IRD2B GTF3C2 GTF3C5 GTPBP1 GTPBP2 GTSF1L H1-2 H1-4 H1-6 H2AC12 H2AZ1 H2BC12 H4C1 HACD2 HACD3 HACL2 HADHA HADHB HAGH HAPLN2 HASPIN HAT1 HAX1 HDAC1 HDDC2 HDHD5 HDIP1 HEATR1 HEATR3 HEATR5A HEATR6 HEATR9 HECTD1 HELLS HELZ HIGD1A HINT1 HIP1R HIVEP1 HIVEP3 HK1 HK2 HLA-A HLA-B HLA-C HLTF HM13 HMCES HMCN1 HMGCS1 HMOX2 HMX1 HNRNPA0 HNRNPA1 HNRNPF HNRNPH1 HNRNPH2 HNRNPK HNRNPLL HNRNPM HNRNPU HOOK1 HOOK3 HPF1 HPRT1 HRH1 HSD17B10 HSD17B11 HSD17B12 HSD17B4 HSD17B8 HSDL1 HSDL2 HSP90AA1 HSP90AB1 HSP90B1 HSPA12A HSPA1A HSPA1L HSPA4 HSPA5 HSPA8 HSPA9 HSPB1 HSPD1 HSPH1 HTRA4 HTT HUS1 HYAL4 HYOU1 IARS2 IDH1 IDH2 IDH3A IDH3B IDH3G IDI1 IFI16 IFI35 IFNA10 IFT140 IGBP1 IGDCC4 IGF2BP3 IGFBP5 IGFBPL1 IGFN1 IGIP IGSF21 IGSF3 IKBKB IKBKG IL17RC IL17RD IL1RAP ILF3 ILK ILKAP IMMT IMPA1 IMPACT IMPDH2 INMT INPP4A INPP5D INSC INTS11 INTS4 INTS5 INTS7 IPO4 IPO5 IPO9 IQCN IQGAP1 IQGAP3 IRAK1 IRF2BP1 IRF3 IRGM IRS4 ISOC2 ISYNA1 ITCH ITGAV ITGB2 ITPA ITPK1 ITPR1 JADE1 JAG2 JMJD1C JMJD4 JUP KAT6B KCNMA1 KCNQ1 KCTD10 KDM3B KDM5A KDR KEAP1 KHDRBS1 KHSRP KIF11 KIF13B KIF14 KIF18A KIF1C KIF20A KIF23 KIF4A KIFC1 KLF13 KLF4 KLHDC9 KLHL10 KLHL14 KLHL29 KLHL31 KLHL36 KMT2C KNL1 KPLCE KPNA2 KPNA4 KPNB1 KRTAP10-7 KRTAP12-1 KRTAP19-2 KRTAP4-8 KRTAP5-1 KRTAP5-3 KRTAP5-6 KRTAP5-7 KRTAP5-8 KRTAP5-9 KRTAP9-7 KTI12 L2HGDH LAGE3 LAMA4 LAMB3 LAMP3 LANCL1 LANCL2 LAP3 LARP4 LARS1 LBR LCE1E LCE3A LCORL LDHA LDHB LHFPL4 LHX6 LIG1 LIMA1 LMNA LMNB1 LONP1 LONRF2 LPCAT1 LRFN1 LRP1 LRP1B LRP2BP LRPPRC LRRC1 LRRC14 LRRC39 LRRC41 LRRC47 LRRC59 LRRC69 LRRC8B LRRIQ1 LSM12 LTBP1 LTBP2 LTBP3 LTN1 LUZP2 LY75 LYPD3 LYPLA2 LYPLAL1 LYSMD4 LZTFL1 LZTS3 MAD2L1 MADD MAEA MAGED1 MAGED2 MAMLD1 MAP2 MAP2K1 MAP2K2 MAP2K3 MAP2K6 MAP2K7 MAP3K13 MAP3K3 MAP3K7CL MAP4K1 MAP7D1 MAPK1 MAPK14 MAPK15 MAPK3 MAPK7 MAPRE2 MARCKSL1 MASP1 MAT2A MAT2B MAVS MBP MCCC2 MCL1 MCM3 MCM4 MCM5 MCM6 MCM7 MCMBP MCMDC2 MCTS1 MCU MCUB MCUR1 MDH1B MEAK7 MED1 MED14 MED17 MED20 MED26 MEGF10 MEI1 MEN1 METTL13 METTL15 METTL17 MFN1 MFN2 MGA MGAM MGAT2 MGST3 MIA3 MID2 MIDEAS MIMS1 MIOS MKI67 MKRN1 MLEC MLF2 MLH3 MLKL MME MMP27 MMUT MOCS1 MOV10 MPDU1 MPDZ MPP1 MPRIP MPST MRAP MRGPRE MRGPRX1 MRI1 MRO MRPL16 MRPL39 MRPL44 MRPL53 MRPS14 MRS2 MSH2 MSH3 MSH6 MSTO1 MT-CO2 MT-ND5 MT1M MTARC2 MTCH1 MTCH2 MTFP1 MTFR1L MTHFD1 MTHFD1L MTHFD2 MTMR14 MTPAP MTR MTUS2 MTX1 MUC16 MUC3A MUC5B MUC6 MVK MYC MYCBP2 MYF6 MYH7 MYH8 MYL6 MYLK MYNN MYO10 MYO18B MYO3A MYO5C MYO7A MYT1L N4BP2 NAA10 NAA15 NAA38 NACA NACC1 NAMPT NAP1L1 NAP1L4 NAPA NARS1 NAT1 NAV1 NAXE NBAS NBEA NBN NBR1 NCAN NCAPH NCKAP1 NCKAP5 NCLN NCOA1 NCOA4 NCSTN NDST4 NDUFA10 NDUFA11 NDUFA13 NDUFA5 NDUFA6 NDUFA8 NDUFA9 NDUFAF2 NDUFAF3 NDUFAF4 NDUFAF6 NDUFB10 NDUFB4 NDUFB9 NDUFS2 NDUFS3 NDUFS4 NDUFS7 NDUFS8 NDUFV1 NEFH NEK6 NEK7 NELFE NELL1 NEU1 NEU2 NFS1 NHLRC2 NIBAN3 NIN NIPSNAP1 NIPSNAP2 NKIRAS2 NLRP14 NLRP4 NLRP5 NLRP7 NLRP9 NMD3 NME1 NME2 NME3 NME7 NMRAL1 NOA1 NOBOX NOC2L NONO NOSIP NOTCH2 NPEPPS NPIPB15 NPIPB3 NPM1 NPM3 NPNT NPTN NRARP NRAS NRDC NRXN1 NSD2 NSDHL NSF NSMCE2 NSUN2 NSUN6 NT5DC2 NTMT1 NTNG1 NTPCR NUB1 NUBP2 NUBPL NUDC NUDT1 NUDT10 NUDT11 NUDT21 NUDT6 NUP107 NUP153 NUP155 NUP160 NUP205 NUP37 NUP93 NUP98 NXN OAT OCEL1 OCLN OCRL ODAD1 ODAD2 OLFML3 OLR1 OPA1 OR10H3 OR13C2 OR2A14 OR2A4 OR2AG1 OR4K1 OR51B6 OR51F1 OR51L1 OR5A2 OR5B2 OR5C1 OR8G1 ORC4 OSBPL3 OSGEP OSGEPL1 OTOL1 OTUB1 OTULIN OXA1L OXSR1 P2RY11 PABIR3 PACS1 PAFAH1B1 PAICS PANK4 PAPPA2 PAQR6 PAQR8 PARG PARK7 PARL PARP10 PATL2 PAXBP1 PAXIP1 PBDC1 PC PCBP1 PCBP2 PCBP3 PCBP4 PCCB PCDH15 PCDH17 PCDHA13 PCDHA5 PCDHGA5 PCID2 PCLAF PCMT1 PCNA PCNT PCNX3 PCSK1 PCSK5 PDCD2 PDCD2L PDCD6 PDCD6IP PDE10A PDE2A PDE3B PDE4DIP PDE5A PDE9A PDHA1 PDHB PDHX PDIA2 PDIA3 PDIA6 PDK1 PDK3 PDLIM7 PDP1 PDS5B PDSS1 PDXP PEAK1 PELO PEX11B PEX6 PEX7 PFAS PFDN2 PFKL PFKM PFKP PFN1 PFN2 PGAM5 PGAP1 PGM2 PGM3 PGP PGR PGRMC1 PGRMC2 PHB1 PHB2 PHF1 PHF19 PHF7 PHGDH PHKG2 PHOSPHO1 PIGK PIGL PIGS PIH1D2 PIK3C3 PIK3CD PIP4P1 PISD PKD1L3 PKD2 PKHD1L1 PKM PKNOX1 PLA2G6 PLAUR PLCB2 PLCE1 PLCG1 PLCH2 PLCXD2 PLD2 PLD3 PLEC PLEKHA6 PLEKHG4 PLEKHH1 PLEKHN1 PLK1 PLOD1 PLOD2 PLPP6 PLS1 PLS3 PLXDC2 PM20D2 PMM2 PMPCB PMS1 PMS2 PNKD PNMA8A PNMT PNN PNPLA7 POLD1 POLD2 POLD3 POLDIP2 POLE POLE2 POLE3 POLR1A POLR1B POLR1C POLR2B POLR2C POLR2H PON2 POTEE POTEJ POU3F4 PPA1 PPA2 PPARD PPAT PPIA PPID PPM1A PPM1F PPM1G PPM1L PPOX PPP1CA PPP1CC PPP1R12C PPP1R13L PPP1R15B PPP1R35 PPP1R3C PPP1R8 PPP2CB PPP2R1A PPP2R2A PPP2R5C PPP3CA PPP4C PPP4R3A PPP6C PPT1 PRC1 PRDX1 PRDX2 PRDX3 PRDX5 PRDX6 PREB PRF1 PRKAA1 PRKAB1 PRKACB PRKAG1 PRKCD PRKCI PRKDC PRMT5 PROKR2 PROM1 PROM2 PRORP PROX1 PRPF19 PRPF4 PRPF6 PRPF8 PRPS1 PRPS2 PRPSAP1 PRPSAP2 PRR11 PRR12 PRR36 PRRX2 PRSS16 PRSS53 PRTG PSMA2 PSMA3 PSMA4 PSMA5 PSMA7 PSMB2 PSMB6 PSMB8 PSMC1 PSMC2 PSMC3 PSMC4 PSMC5 PSMC6 PSMD10 PSMD11 PSMD12 PSMD2 PSMD3 PSMD4 PSMD6 PSMD8 PSMD9 PSME3 PSPH PTGR3 PTOV1 PTPMT1 PTPN1 PTPN23 PTPRD PTPRZ1 PTRH2 PUM1 PUS7L PYCR1 PYCR2 PYCR3 PYDC1 QKI QNG1 QPCTL QRICH2 QTRT2 RAB10 RAB11FIP3 RAB11FIP5 RAB13 RAB14 RAB18 RAB1A RAB1B RAB21 RAB24 RAB29 RAB32 RAB34 RAB35 RAB3B RAB3D RAB4A RAB5A RAB5B RAB5C RAB6A RAB6C RAB8A RAB9A RABL3 RAC1 RAC2 RAC3 RACK1 RAD23A RAD50 RAD51 RAD51C RAD9A RAE1 RAF1 RAG1 RALA RAN RANBP1 RANBP17 RANBP2 RANGAP1 RAP1B RAP1GAP RAP2A RAPGEF3 RARS1 RARS2 RASGRP2 RASIP1 RASSF7 RB1CC1 RBBP4 RBBP7 RBKS RBL1 RBM12B RBM14 RBM15 RBM17 RBM19 RBM4 RBM43 RBM4B RBX1 RCCD1 RCN2 RCOR2 RDH13 RDH14 RDH16 REEP4 REG3G RELCH REPS1 RFC1 RFC2 RFC3 RFC4 RFC5 RFFL RFPL2 RFPL4B RFT1 RGP1 RGS12 RGS22 RGSL1 RHBDD2 RHEB RHOA RHOC RHOG RHOT1 RHOT2 RHOV RIBC2 RIMBP3 RIMOC1 RIN1 RIOK1 RMDN1 RMI2 RNASEH2A RNASEH2B RNASEH2C RNF112 RNF123 RNF126 RNF150 RNF17 RNF213 RNF32 RNF5 RNGTT RNH1 RNPEP RO60 ROR1 RPA1 RPEL1 RPL10 RPL10A RPL11 RPL12 RPL13 RPL18 RPL22 RPL23 RPL27 RPL27A RPL29 RPL3 RPL31 RPL34 RPL38 RPL5 RPL6 RPL7 RPL8 RPLP0 RPLP1 RPN1 RPN2 RPP30 RPP38 RPS10 RPS11 RPS12 RPS13 RPS14 RPS15A RPS16 RPS17 RPS18 RPS2 RPS20 RPS23 RPS24 RPS25 RPS26 RPS27 RPS27L RPS28 RPS3 RPS3A RPS4X RPS5 RPS6 RPS6KA1 RPS6KA4 RPS7 RPS8 RPS9 RPSA RRAGA RRAGB RRAS RRAS2 RRBP1 RRM1 RRM2 RRP15 RSAD1 RSF1 RSU1 RTCA RTCB RTKN RTL5 RTN3 RTRAF RTTN RUBCN RUBCNL RUFY1 RUVBL1 RUVBL2 RYR1 S100A9 SACK1G SACM1L SAE1 SALL4 SAMD9 SAMHD1 SAMM50 SANBR SARNP SARS2 SAT2 SBDS SBSN SCAMP3 SCCPDH SCGB1D4 SCO1 SCO2 SCUBE1 SCUBE3 SDF4 SDHA SDHAF3 SDHB SDSL SEC13 SEC22B SEC23A SEC23B SEC24A SEC61A1 SEC61B SEH1L SELENOP SEMA3E SEPHS1 SEPHS2 SERBP1 SERPINH1 SETD5 SF3B6 SFPQ SFXN1 SFXN2 SFXN4 SGK3 SGMS1 SGPL1 SGSH SH2B2 SH2D3A SH2D3C SH2D4A SH3BP1 SH3RF1 SHCBP1L SHPK SHPRH SIK3 SIPA1L2 SIPA1L3 SIT1 SIVA1 SKI SKIC2 SKIC3 SKIC8 SKP1 SLAMF7 SLC12A5 SLC12A7 SLC15A5 SLC16A1 SLC1A5 SLC22A9 SLC25A1 SLC25A10 SLC25A11 SLC25A12 SLC25A13 SLC25A15 SLC25A18 SLC25A19 SLC25A20 SLC25A21 SLC25A22 SLC25A24 SLC25A25 SLC25A26 SLC25A27 SLC25A29 SLC25A3 SLC25A30 SLC25A32 SLC25A35 SLC25A36 SLC25A4 SLC25A40 SLC25A5 SLC25A6 SLC2A1 SLC2A14 SLC30A1 SLC35B2 SLC35E1 SLC35F6 SLC38A10 SLC38A8 SLC39A7 SLC39A9 SLC3A2 SLC44A3 SLC47A2 SLC4A10 SLC5A3 SLC67A1 SLC6A1 SLC7A5 SLC9A1 SLCO2B1 SLIRP SLIT1 SLIT3 SLITRK3 SLX4 SMAD1 SMAD5 SMARCA4 SMARCAD1 SMARCB1 SMARCD1 SMC1A SMC2 SMC3 SMC4 SMG7 SMG8 SMYD5 SNAI3 SNAP47 SND1 SNRNP200 SNRNP40 SNRNP70 SNRPB SNRPD3 SNRPE SNRPF SNX2 SNX27 SNX31 SNX6 SNX8 SORL1 SOS1 SOX5 SP1 SPART SPAST SPATA31A1 SPATC1 SPATS2L SPEG SPEN SPESP1 SPI1 SPMIP7 SPNS1 SPO11 SPRTN SPRY1 SPTBN1 SPTBN2 SPTBN4 SPTLC1 SPTLC2 SRD5A1 SRM SRPRA SRPRB SRR SRRM2 SRSF3 SRSF5 SS18L2 SSBP1 SSC5D SSR1 SSR3 SSR4 STAM2 STAT1 STAT2 STAT3 STAU1 STBD1 STH STIM2 STK26 STK31 STK32C STK39 STOM STOML1 STOML2 STRAP STRN3 STT3A STUB1 STX17 STXBP2 SUCLA2 SUCLG1 SUCLG2 SUFU SUGP2 SULF1 SUPT6H SVEP1 SWAP70 SYCP1 SYCP2 SYK SYNE1 SYNE2 SYNGR3 SYT8 TAB3 TACC2 TACO1 TADA2A TAF1C TAF2 TAGLN2 TAL1 TAMM41 TANC1 TARDBP TARS2 TARS3 TAS2R16 TASOR TASOR2 TATDN3 TBC1D15 TBC1D22B TBC1D4 TBC1D8 TBC1D9B TBCB TBCK TBXA2R TC2N TCAF1 TCEAL4 TCIRG1 TCP1 TCP11L1 TDP2 TDRD6 TDRD7 TDRKH TEC TECPR1 TECR TENM2 TES TET1 TFB2M TFRC TG TGM4 THAP3 THEM6 THEMIS2 THOC3 THTPA TIGAR TIMM17A TIMM17B TIMM21 TIMM23 TIMM29 TIMM44 TIMM50 TIMMDC1 TIPRL TJP2 TKT TLK1 TLK2 TLN2 TLR7 TMCO1 TMED10 TMED3 TMED5 TMEM11 TMEM126A TMEM165 TMEM170B TMEM177 TMEM18 TMEM223 TMEM273 TMEM33 TMEM41A TMEM45A TMEM68 TMEM70 TMEM9 TMLHE TMPO TMPRSS3 TMPRSS4 TMPRSS5 TMT1A TMTC2 TMTC3 TMUB1 TMX3 TNFRSF25 TNIP2 TNK1 TNPO1 TNPO2 TNS2 TOE1 TOGARAM1 TOMM22 TOMM40 TOMM40L TOMM70 TOP3A TOR1AIP2 TP53 TP53BP2 TPP1 TRADD TRAF3 TRAF3IP2 TRAF4 TRAF6 TRAFD1 TRANK1 TRAP1 TRAPPC1 TRAPPC10 TRAPPC11 TRAPPC3 TRAPPC5 TRIM14 TRIM22 TRIM28 TRIM31 TRIM35 TRIM37 TRIM4 TRIM41 TRIM43B TRIM54 TRIM65 TRIM72 TRIP13 TRMT10C TRMT112 TRMT61B TRNP1 TROAP TRPM3 TRPM5 TRPS1 TRPV3 TRRAP TSC1 TSLIG3B TSLIG3C TSPAN12 TST TTC21A TTC4 TTC7B TTLL5 TTLL6 TTN TUBA1A TUBA1B TUBA1C TUBA4A TUBB TUBB1 TUBB2A TUBB2B TUBB3 TUBB4A TUBB4B TUBB6 TUBB8 TUBG1 TUFM TWF2 TWIST2 TXLNB TXN TXNDC9 TXNL1 TYMS U2SURP UACA UBA1 UBA7 UBC UBE2M UBE2R2 UBE2S UBE3C UBL5 UBR2 UBR4 UBR7 UBTF UBXN1 UBXN7 UCK2 UCMA UFSP2 UGDH UGGT1 UGT2B17 ULBP2 ULK4 UMPS UNC45A UNC5CL UPF1 UPRT UQCC2 UQCRC2 UQCRFS1 UQCRQ URB1 UROC1 USF1 USH2A USP15 USP25 USP34 USP43 USP48 USP6 USP7 USP9X USP9Y VAC14 VANGL2 VAPB VAT1 VCL VDAC1 VDAC2 VDAC3 VEGFC VIM VMP1 VN1R5 VPS13A VPS26A VPS29 VPS35 VPS4A VPS4B VPS52 VWA8 VWC2 VWF WARS1 WBP11 WDFY3 WDR11 WDR35 WDR4 WDR44 WDR45 WDR54 WDR72 WDR77 WDR90 WDTC1 WFDC11 WNK2 WRNIP1 WWP2 XDH XPO1 XPOT XRCC3 XRN2 XYLT1 YAF2 YARS1 YARS2 YBEY YBX1 YIF1A YIPF5 YIPF6 YME1L1 YTHDF2 YWHAB YWHAE YWHAG YWHAH YWHAQ YWHAZ ZAN ZBED1 ZBTB12 ZBTB34 ZBTB8A ZC3HAV1 ZC3HAV1L ZC3HC1 ZCCHC10 ZDHHC17 ZDHHC3 ZEB2 ZFAND1 ZFP64 ZFX ZFYVE16 ZFYVE26 ZFYVE9 ZGLP1 ZGRF1 ZMYM4 ZNF212 ZNF227 ZNF236 ZNF276 ZNF281 ZNF436 ZNF438 ZNF44 ZNF490 ZNF512B ZNF573 ZNF592 ZNF628 ZNF672 ZNF689 ZNF704 ZNF717 ZNF750 ZNF782 ZNF827 ZNF831 ZNF837 ZNF844 ZNF875 ZNF883 ZNFX1 ZNG1F ZRANB3 ZSCAN4 ZSCAN9
Column: NIHMS1517596-supplement-5.xlsx-PCNA_Cytosolic-PREY; NIHMS1517596-supplement-5.xlsx-PCNA_Cyto_analysis-PREY
Caption: (HCIPs) was generated as described previously (Chen et al., 2016; Li et al., 2017) (**Table S4**)

Paper: PMC6364303 (part 3 of 6)
